Paper: PMC7065997
Source: Rummagene, which extracts columns of genes from supplementary tables. Genes are given as human symbols even where the study used another organism, and not in the table's order.

Column: jcav11p2645.nxml--Gene_symbol
Caption: Table **1**  S6K1 controlled apoptotic and tumor suppressor genes in HCCRASSF5RASSF6TP53I3LGALS1BNIP3LNDRG1DAPK2STAT1SERBP1SKP2CEACAM1SOCS2
Genes (12): BNIP3L, CEACAM1, DAPK2, LGALS1, NDRG1, RASSF5, RASSF6, SERBP1, SKP2, SOCS2, STAT1, TP53I3
